Paper: PMC3945041
Gene lists read by software from the paper's tables and supplementary files (Rummagene). Names were converted to human gene symbols, whatever the organism studied; row order is not kept.

Column: 1471-2164-15-158-S4.xlsx-Sheet1-Target_gene
Caption: sub-cloned into the library expression vector pRSI9 (shRNA sequences are shown in Additional file **4**)  Additional file 4Sequences of shRNAs targeting candidate genes  Click here for file
Genes (5): ADCY3, ADCY6, ADCY7, ADCY9, FH

Column: 1471-2164-15-158-S3.xlsx-Sheet1-Gene
Caption: 10,000 different genes with siRNA silencing of FH in a FH-proficient embryonic kidney cell-line HEK29**3**  Additional file 3Genes identified to act synthetically lethal with FH  Click here for file
Genes (334): AARS1, ABCC5, ACMSD, ACOX3, ADCY3, ADCY6, ADCY7, ADCY9, ADGRE2, ADGRG3, ADPRHL1, ADRA1A, AK1, ALDH8A1, ALK, ANTXR1, ARF1, ARFGAP1, ARHGAP11A, ARHGAP29, ARPC4, ARPC5, ASRGL1, ASS1, ATG16L1, ATOH1, ATP13A2, ATP2A1, ATP6V0C, ATRX, ATXN1, AZGP1, B4GALT3, BCAN, BCL2L1, BDH1, BLOC1S5, BMPR1B, BPI, CASP6, CCL22, CCNE1, CCNG1, CCT5, CD2AP, CD48, CDH15, CDH19, CDK12, CELSR1, CFH, CHRNB3, CISD2, CKAP4, CLDN3, CLIC4, CMPK1, CNOT6, CREB5, CREM, CRHR2, CSF3, CST5, CTLA4, CTNNA1, CTSC, CUL2, CXCR6, CYP17A1, CYTH4, DAG1, DAZAP2, DCAF12L1, DDB1, DDR1, DDX19A, DDX41, DET1, DGKI, DHODH, DHRS7C, DHRSX, DLL4, DNAJA4, DNAJC16, DNM2, DOK7, DUOX2, DUSP3, DUX4, DYM, E4F1, EDA2R, EGF, EIF4E2, ENO3, EPB41L1, ERCC5, EZR, F8, FAU, FBLN2, FECH, GABRB1, GATA6, GFAP, GH1, GIPC3, GIPR, GJC1, GLIS3, GNG13, GNG3, GNG4, GPR15, GPR26, GPR85, GPR87, GRK2, GRM2, GRM8, GRN, H3C14, HCN2, HDAC5, HELZ, HMGCS1, HMOX2, HNRNPH3, HOXA3, HOXB3, HSDL2, HYAL4, IFI44, IL17C, IL1RAP, IL22, INHBB, IRAK1, IRF4, IRF6, ITCH, ITPA, JUNB, KCNA6, KCNG1, KCNJ4, KDM6A, KERA, KIF20A, KIN, KIR2DL4, KIRREL3, KRT17, LAMA2, LDHA, LNPEP, LOXL2, LRRK1, LTA, LTA4H, LYZ, MADCAM1, MAN1A2, MAP3K10, MAP3K14, MAP4K1, MAPK10, MASP1, MCM10, MEN1, METTL5, MICAL3, MLH3, MOS, MRM2, N4BP2, NBN, NEIL3, NETO2, NEU2, NF2, NONO, NR5A1, NR5A2, NSDHL, NUP205, OLFM3, OMG, OR10G3, OR10H2, OR11H12, OR1M1, OR1Q1, OR2B2, OR2V2, OR51D1, OR52A5, OR5D14, OR5H2, OR5W2, OR6T1, OR6Y1, OR7G1, ORMDL3, OSBPL1A, OXER1, PANK3, PBX1, PC, PCDH11Y, PCDH19, PCSK5, PDE3A, PDLIM3, PDZK1, PENK, PEX7, PFDN5, PHIP, PIK3C2A, PIK3CG, PINK1, PKIB, PKLR, PLEKHA1, PNKP, POLR3A, POMGNT1, PPM1D, PRDM15, PRKX, PRSS35, PSMA4, PSME1, PSME3, PTGR3, PTN, PTPN7, PYGM, PYGO1, RABEP2, RAD1, RAPGEF3, RAPH1, RBBP4, RDH16, RFX5, RXFP3, RYR1, S100A12, S100A6, S100A9, SCG2, SDHA, SERPINA7, SERPINB10, SFRP1, SFRP4, SHMT2, SLC10A2, SLC25A12, SLC25A31, SLC2A1, SLC34A1, SLC5A3, SMAD2, SMCHD1, SNAP47, SND1, SOCS3, SPINK1, SPTLC2, SRPX2, STARD8, STK4, STRA6, STUB1, SUGP1, SUV39H1, SYNE1, SYNGR1, TAAR5, TAB3, TAF1, TALDO1, TIFA, TMEM114, TMEM144, TMEM255A, TMEM37, TNFAIP6, TNFRSF10D, TNFRSF11A, TNFRSF1B, TNFSF13B, TNFSF15, TNFSF8, TREM2, TRH, TRHR, TROAP, TUBB3, TXN, TXN2, UBA1, UBE2L6, UGT1A3, UGT2A3, UPF1, USP44, USP9Y, VAMP5, VASH1, VCAM1, VDR, VN1R2, VNN2, VSIG4, WNT11, WNT5A, YME1L1, YY1, ZFYVE19, ZMYM2, ZNF133, ZNF234, ZNF254, ZNF467, ZNF600, ZNF616, ZNF761, ZPBP2, ZYX
